Paper: PMC10943398
Gene lists read by software from the paper's tables and supplementary files (Rummagene). Names were converted to human gene symbols, whatever the organism studied; row order is not kept.

Column: mmc3.xlsx-Sheet1-DECuGs; mmc4.xlsx-Sheet1-DECuGs
Genes (16): DLAT, LIPT1, LIAS, SLC25A3, MT2A, GLS, UBE2D4, DLD, PDHB, NLRP3, COX11, ANKRD9, UBE2D1, DLST, DBT, MTF1

Column: mmc4.xlsx-Sheet1-non-DECuGs_in_Cuproptosis-related_genes
Genes (40): SNCA, MT1F, SCO2, ARF1, COX17, COA6, MAP2K2, RTEL1, SLC31A2, FDX1, ATP7B, ATP7A, UBE2D2, PRNP, TYR, NTHL1, MAP1LC3A, ATOX1, CISD1, MT1E, MT1G, MAP2K1, ISCA2, LOXL2, MT4, NFE2L2, PDK1, SLC31A1, COX19, CDKN2A, ABCB6, MT1M, GCSH, DNA2, BACE1, CCS, UBE2D3, MT1X, SOD1, POLD1
